Paper: PMC11620808
Source: Rummagene, which extracts columns of genes from supplementary tables. Genes are given as human symbols even where the study used another organism, and not in the table's order.

Column: IJI2024-5568294.nxml-Table_2-Gene_symbol
Genes (7): CTNNB1, HIF1A, IL6, NFKB1, RELA, STAT1, TP53
